Gene lists read by software from the paper's tables and supplementary files (Rummagene). Names were converted to human gene symbols, whatever the organism studied; row order is not kept.

Genes (42): PCDHB12 PCDHGC4 CD14 PCDHGB2 ZMAT2 DIAPH1 PCDHGA5 PCDHGA6 RELL2 PCDHAC1 PCDHGA12 PCDHB8 PCDHA13 HARS1 SLC25A2 NDUFA2 PCDHB6 RASSF1 PCDHGA3 PCDHAC2 PCDHB1 HDAC3 PCDHGA4 PCDHA1 CTNNB1 PCDHGB4 PCDHGA9 PCDHGA2 HARS2 PCDHGA7 PCDHB3 PCDHGC3 PCDHB14 PCDHGB3 TAF7 PCDHGC5 TMCO6 WDR55 PCDH1 PCDHGB1 DND1 PCDHB15
Column: pgen.1000745.s012.xls-Oligonucleotide_primers-Unnamed_1
Caption: reverse primer, and 1.5 µl of ChIP DNA template. Primer sequences are available in **Table S4**  Oligonucleotide primers used in this study.(0.04 MB XLS)  Click here for additional data file

Genes (1754): ZNF672 F8 CABLES1 RGMA GFOD1 ZBTB21 ZC3H10 KDM4B C1orf159 WFIKKN1 SOBP ZBTB3 NDUFAF3 MORC1 IZUMO4 RASA4B S100PBP MXRA8 GPER1 ARHGAP20 MFHAS1 SSTR5 H2AC21 CCS LTB4R PLEKHG4B EXOC3L1 P4HA1 SEPTIN3 GAGE2A KANK3 ZBTB46 NOP56 DKC1 SF3A2 TMEM130 HES4 SLC25A17 SEMA6A PIEZO1 FAM120C LRATD1 GRIN2A PIK3R4 TSTD1 RASL11B DSCAM CTXN1 DNAJB12 DDX4 PRKAA1 LRRC27 BTRC STT3A BRMS1L ARTN GPC1 FBXW8 NRP1 TSPAN3 SIDT1 NEK9 NPR3 CERCAM CTNNA2 KIAA2013 CNNM4 SAMM50 DSP H3-5 WDSUB1 PCDH19 CCN3 CCND3 PIM1 ITGB4 TERT EFHD1 PPM1N ANKRD11 AFTPH PPP2R5E DNAJB2 PCDHA7 TDP2 MYH9 POMC METTL25 CCDC15 SAMD8 ADCY8 GPR20 MSANTD1 PTK6 TAF5L GNAS COPA SAAL1 RAX2 TCF12 SHC2 HERC1 VGLL4 MED16 LRCH2 PLEKHA7 NXNL2 CDK8 ATP8A2 MOV10L1 ZNF536 MEST GATA3 ZNF628 SACK1D TRAPPC9 RPL8 PHOX2A PKP1 TXLNG TMEM9 ZBTB20 CCDC18 RPL18A WSB1 ZNF511 CXCL6 ATRX ZIC4 SOCS2 CFAP74 ZBTB7A EIF4EBP1 CRIP2 PTDSS2 PFKP DRD5 GHSR ENTREP3 TMEM147 BICRA ID4 TRIM73 GDF6 SHISA5 RRP1B LPAR5 DNAJC15 EMX1 SULF2 ARHGEF17 DCAF13 TCHH MYF6 CUL2 SLC9A3 TLX3 DOK5 METTL8 FGFRL1 LANCL2 HSD11B2 DIAPH1 UBE2A TCL1A CCDC138 CSE1L RPRM OCLN PRPSAP1 THYN1 SLC45A4 EPM2A TTC32 FOXA1 FAM43B DNMT3B ZNF710 HSPA2 RNPEP PRKAR1B MECP2 WDR45B CASKIN2 ATAD3A FBXO33 RIPK1 NTRK2 HTR1A BICD1 LY6H MMACHC KCNQ4 RPH3AL LONP1 TRIM65 SMYD3 STMN1 PTPRK IGSF8 NUDC VAMP4 MIGA2 SLITRK4 HAPLN3 ZBTB49 PAX5 OVOL3 CDC14A IFNAR2 MAP3K1 ADGRL2 DYNLT3 TP53RK CEP131 CBX3 FOXO6 TTC9 MCF2L DEXI STK11 ELOA2 UBE2T FBXW2 NKPD1 MTCL3 ZNF532 PNPLA2 HAND1 DCAF4L2 ASCL2 F7 ISYNA1 MEGF10 PTGR1 TBX2 DMRTA2 PTGIR NCSTN GMPPB MXD3 RPA2 PRR23B CCDC144A KLHL17 LPCAT1 NTN3 STMN3 FBXW11 ABHD16B ARMC8 APH1B PCDH17 POU3F1 IL17D CREB3 BAALC ITFG1 PDK3 GLB1L FGFR1 NRSN2 SUSD6 EIF5A ABCB6 ARLN SHANK2 RABL6 MRM3 PCDHA9 RB1 GRID1 MNT CDAN1 ABTB3 FBXL3 ST3GAL6 SEC23IP LDLRAD4 PTPRJ BIRC2 APC2 NKX2-3 DIO3 ADORA2A UQCRFS1 IGSF11 LPCAT4 PTGDR RHBDF2 ZNF768 LVRN MTMR2 MLLT1 FEM1C CBLN2 CRELD1 SUN1 C2CD4B CCDC57 KIF26B SLIT3 GSC2 LYNX1 NELL1 UQCRC1 NT5C3A FKRP CAPN8 LMF1 PRICKLE1 LIMCH1 S1PR4 CHD6 CCDC183 ESYT3 SMC6 TK1 DNAAF5 DLGAP1 HOXB8 SYBU HCK MCL1 TMED5 FAM114A2 KLF4 NKD2 GMPS SP4 RFX1 EIF3J CXorf49 NCOR2 ZNF213 MYLIP KCNS2 THAP5 ATG4D AURKAIP1 MYORG ACTR1A BEX3 GAD1 FAM216A RPL28 OPCML BEGAIN EGR4 EHBP1L1 PLA2R1 SYCE1L MLLT3 SERTAD3 MISO1 MMP11 OXSR1 BACE2 ANXA5 ZFP36 AGAP1 PIK3CD ROR2 SH3PXD2B DXO INTS6L LASP1 OGT CATSPER2 RASL10A LARP1 GPR143 PPIA MATCAP2 CBX4 HEATR4 CARD19 CHPT1 MGAT4B CBY2 SLC43A1 GDNF ZNF461 RXFP3 HAGH POLE UNC45A GNG5 LRRC8A PDPR C17orf107 NIN TLE3 PDE4C CCNJL MACROH2A1 PARVB GLOD4 CADM1 PLEC MYO10 IGFALS KLHL12 NOCT PCYT1A COL18A1 GTF2F1 ARRDC3 RERG BCORL1 CAPZA2 ARHGEF7 CDC34 CLDN6 IQGAP2 POMZP3 TIMM29 FBXW5 PTPRN2 C1orf122 KLHL34 KCNIP3 DNAJC5 CHRNB2 LTB4R2 ARL9 SDC1 C1QTNF8 RGPD1 LY75 CRYL1 ZFP69B COL6A1 ATF3 AGAP2 ANAPC2 NACC2 INSM1 KCNC1 OAT OSR1 GRK4 IRF7 PDZRN3 ASPSCR1 ACOT1 NUDCD3 TMEM255B KCNG2 MEN1 ARHGEF1 EVA1B NTHL1 CIDEB SIN3A ERCC6L INTS15 COL13A1 HS6ST2 ZC3H8 LAMB1 TMED2 LMX1A CELSR3 NTPCR TXNRD2 IRF2BP1 KANK1 HASPIN RAB39A PCSK4 PANX2 SLC26A1 FLYWCH2 OGA AP4S1 SMAD7 FUT5 PPDPF AFAP1L1 FAIM2 TNFRSF13C RAPGEF6 DLX4 FAM184A PDIA4 RNF123 SBNO2 ST14 PRELID3B CACNB2 SBSPON APBA3 MAST1 ANTKMT PIAS3 RSBN1 EXOC2 SLC2A5 URAD VCP CACNA1B ZNF575 SAYSD1 IL6ST TXNDC12 COL4A4 FEZ1 PDE4A SLC32A1 MDM4 PUS7 KLHL22 PABPC4 PKLR RTL8C ADRA2C CPSF1 CHST3 PCNT SLC16A12 RABIF HNRNPA2B1 SOX17 PLXNB2 PEMT GFI1 ALOX5 KCNJ12 PRKN LGALSL SUGCT PRRT3 SLC18A3 PCDHB13 KCTD15 EDA ITGB5 MALT1 LRWD1 ODAD4 BATF3 ARID4B AMIGO3 POU3F2 FBP1 BOLL BEND4 USP7 TIMM44 PCDHB5 TOLLIP GLB1L2 NFE2L2 KCNH6 CDON GGT1 UGGT2 CMC1 GGH PGLYRP1 NISCH FAM163A ETFBKMT NAGS CELF6 ZNF786 YIPF1 NDUFS3 SDK1 PCDHA4 TNKS F11R CRMP1 HUWE1 EXD3 SMARCA5 CHMP3 DUSP3 SLC37A4 PHKB CAVIN1 STKLD1 PM20D1 PRDX4 CPT1A MIEF2 CHPF2 MAGEF1 CDC42SE2 UBAP2 CCND1 APBA1 TPD52L2 MFAP3 DNAJB9 CA4 LRRC75B SCML2 CXCL16 KIF23 MBTPS2 RAMP1 C1orf53 HNRNPUL1 NKX2-1 ABCC8 WDR62 MAPKAP1 ZBTB14 PEX11B NAA38 ZNF132 HSP90AA1 MNMIP1 PPP2R3B DIS3L DTYMK RHOT2 NPIPA5 SIM2 TENT5B NYAP2 BCL11B LGALS7B DAZL ADRM1 PTPRU CALHM1 FBXL17 SLC22A1 DAB2IP SCAF11 H2BC21 JPH3 HYAL2 ADAP1 DCHS1 SIX4 MCC ZMYND10 SYTL1 SPIN2A ZDHHC4 ZGPAT TUBA4A SEMA6B FNBP4 PCDHB9 ABCA2 JPH4 ZNF467 SPRTN CDH2 RETREG2 COX7A1 TLN1 TMEM59L PRKRIP1 ATP8A1 CLIC6 FOXK1 DIP2C LSR FBXL19 HSD17B12 TMEM184B CDCA4 ZNF615 FBXO32 PPRC1 SOWAHA RGS19 ICAM1 PLCD1 NACA SUV39H2 MAIP1 MFAP3L SFRP2 HAND2 FADS2 ACTL9 ARHGEF10 CREG1 CPT1B RASIP1 ADSS2 CCNP ATP13A1 AKAP1 IGF2BP3 BCL2L11 BBS9 PAX2 RABEP1 CHLSN PFKL TACC2 NIFK RET NHERF1 RTN4R QSOX2 MATN4 ZNF785 SC5D DGKE RUSC1 CLDN5 FBLN1 INTS5 SESN3 EPHA10 EPC1 CSF2RA CHST11 SIPA1 LRFN1 AKIRIN1 COL16A1 TRAPPC2L MYH10 GGTLC1 FOXE1 TMEM151B OSR2 BORCS6 HOXC11 MED14 RGS20 TMEM205 PCDHA6 PSMA4 BIN1 TKTL1 ATP6V0C RPS20 SLC16A3 SCD5 REEP3 FIBP HR AFAP1 UNG ELFN2 SMAD6 AGTR1 FLI1 PWWP3A GPR37 MAPKBP1 PTCH1 EPB41L3 GLUL PCDHB8 CPEB1 QTGAL FKBP3 MPC1 PSKH2 CFAP298 MFSD6 RPL26L1 TMEM132E PTGIS SLC12A5 PNPLA4 PPP1R16B JAKMIP1 OSBPL3 WDR97 OSBPL11 CRYBA2 REXO1 ATP9B ZNF580 NOTCH1 BNC1 ING5 KATNAL2 OPLAH SURF4 CCT5 KCNV2 ZNF787 TNFRSF10A DUSP15 SSR4 CTNNAL1 MYT1L GPR68 TRIM36 CR2 KLHDC3 ZC3H14 SRC WT1 INSL6 PNPLA6 UBE2G2 LINGO1 ALS2CL MAGI2 MYO1D MAPT SLC6A19 ST6GALNAC2 HDAC4 PIK3R3 CAPN2 DHCR24 SYTL4 TNK2 INO80C SMARCA4 CDR2 DCLRE1C XRCC6 CAMK1 PMP22 SOX12 FOXO4 PNCK H2AC25 TMEM200A MEX3B MAPRE2 CTBP1 KRT19 ZNF282 ST8SIA2 ERCC8 IRS2 BCAR1 RANBP2 COBLL1 SHOX SIX6 MNX1 MDFI PKMYT1 WHR1 PTPN14 NFIX CAPN7 UBR5 PCDHB11 MAST2 IGLON5 HNRNPDL SOX30 EVI5 TRAF7 CHST13 SACK1C SHANK1 SLC25A32 SNX8 SDHB SGTA ZDHHC2 GLI2 MOB4 POLR2A CIAO2B PPARA TOMM20 CASZ1 RBMXL2 ZNF415 EIF4E3 PCDHB3 KLB ZNF629 SHROOM3 COMP ATG12 MAGEA12 PCDHB12 FKBP4 FGFR3 NKRF FAM78B OAZ1 GOLGA3 ISL2 DPEP3 BBS7 TPPP PRR23A HMGN2 RUVBL1 ZNF648 DLK2 RGPD3 ZBED4 HNRNPA1 GLDC ZNF569 ATXN1 KLHDC7B KLHDC8B DALRD3 TNFRSF21 PLEKHF1 DCTN4 CAMK4 LIG4 SYT12 ATM GAGE1 RARA PRRX1 CNST IRGQ ERICH1 RMI1 HDLBP ANLN ARL17A TMEM259 HEATR5B SCAF4 TAF6L RBM24 KLHL2 TIGD7 RTKN SLC26A5 PAX3 RASD1 SPHK2 SEMA5B SOX11 TAFA4 LCLAT1 RASD2 ANKRD18A CACNG3 PCDHB15 COL23A1 AGRN SPRING1 ZNF319 SLC12A9 IGSF9B SWAP70 MEI1 LCNL1 IRF2BP2 NDRG2 SND1 H2BC26 SFXN1 TBC1D9 GRAMD4 SYCP2 UIMC1 AHCYL1 INKA2 MAPK8IP1 FAM53A LIMS2 SLCO6A1 CCDC87 CHST12 MACROD1 PTBP1 TSPYL2 AKAP12 HIF1A PLVAP BMP7 APEX2 C4orf36 ARL8B CCDC127 MTA1 GAK CTDP1 RRM2 ZBTB16 DVL2 GP5 CENPM CHGA TMEM44 PLPPR3 NGFR CEP104 PIP4K2C CDC50B PMPCA ALDH1L1 INSR PSMG2 PHLDA3 CETN1 SLC19A1 DIDO1 ZNF689 CFAP45 XKR8 CCN1 FLRT1 KCNQ2 FMC1 NUCKS1 TULP3 ULK1 MIB2 COXFA4L2 LRR1 FEM1A CARS2 NIBAN3 EYA4 FAS REEP6 CTIF MDGA1 BET1 RPLP1 INPP5A STK32B CHAT TMEM132D RGPD4 DLGAP2 KCNMA1 IDUA MARCHF8 FADS1 DRAM1 OLIG2 H2AZ1 PCBD2 FOXD4L3 SP6 SYN1 SGSM2 ANO9 SNAPC3 QTRT1 CADM3 MTF2 POLR2I NASP DNAJB5 MAGI1 ANKLE1 CHKB AACS SIPA1L3 RIPOR1 PLCB3 HK2 GYG2 ZNF75D DERL2 ACIN1 PCDHB7 HIP1R MAN2B2 ZBTB11 SNX7 CPNE7 FUZ CHCHD3 ZC3H12A DGKZ RETSAT C8orf82 KCNA1 GAPDHS RSRP1 ATP6V1F PITX3 SELENOV PCDHB2 EHD4 EPB41L2 PLEK2 RPS6KA4 SLC46A3 PSMA2 TRIM50 MDN1 RAB11FIP3 H3-3A MYO9B GRSF1 MAMLD1 EIF4E2 FZD5 ANKLE2 ZNF33A FN1 SMARCD2 NUDCD1 SEPTIN2 AFG2B STX18 SLC25A30 PIMREG DAB1 SLC16A8 RNPS1 TNFRSF25 CMTM1 EML5 PDXDC1 ARMC9 TTC3 ANO8 NID2 TNPO1 SLC25A19 ADGRA1 PCBP3 SPTBN4 CACTIN MRPS5 DENND2C L3HYPDH RND3 SF3B5 SFRP4 ALKBH4 ANKRD34B CCNI2 KCNQ1 SLC12A7 SLX9 ZNF341 ZNF655 MTHFR PRDM16 CHODL CASKIN1 E2F6 RREB1 SLC39A6 VPS33B NDUFAF2 GRPEL1 TUBB6 N4BP2L1 FBN1 BLCAP KLHL35 IRX1 CARD8 ADAMTS1 ADCK5 USP29 FAM110B KLF15 SLC11A2 STK32C PKP4 BTG3 DACT3 PPP2CA SLC27A2 G6PC3 CGB7 CD8A KLHDC2 RB1CC1 GIN1 MTCH1 CD40 GNA14 PJA2 LHCGR CSNK1D KPNA6 MID1IP1 PRKG1 MIER1 COX6B2 POLDIP2 GEMIN4 KCNK4 FNDC3B LIG1 ICAM5 DMRT1 MRPL53 CHRNA10 NTN1 RHBDF1 DPP10 SORCS2 PXDN KPNA4 TYMP BMAL1 TTLL4 FAM120B CHRNE HECTD3 CALR SMPD1 RASA3 SEC14L4 KIAA0408 NNAT ELMOD3 PTGER1 PNKP KDR GALNT18 BAHD1 CDKL5 ZNF597 ENSA FOXD2 CTNNA1 CALY CEP76 TGIF1 RHOB TPSD1 HCN2 SLC35E3 QNG1 NME1-NME2 COA1 MLPH SS18L1 EPS8L2 DAZAP1 VAV2 SAXO5 FAM20C EBP FUT6 AP3S1 JMJD1C FOXF2 HSD11B1L CYP1B1 FAM47E PCDHA2 H3-4 GABRB3 SRR ACSL3 SKOR1 SLC25A2 KCNJ9 HAUS1 NPAS1 ZNF526 CCDC159 HIC1 NFAT5 USP32 MLKL KCNK17 CRACD RNASET2 KAZALD1 GAGE10 GPRIN1 RSF1 ZNF835 ELOVL6 ZNF503 AKR7A2 ZFP41 ANKS1A PCDHB10 SNRNP200 FADS6 CAV2 HNRNPK ABR HJURP HEATR3 DCAF12L1 PLXND1 SRRM2 TSPAN2 ZNF837 CPOX TSSK6 KLF2 CAMTA1 FIZ1 CLPB RASGEF1C DVL3 HIC2 PACC1 PCID2 ZBTB37 KDM2B POLD4 SLC4A3 PCDHB6 RUMY1 NUP62CL CLPP ZNF76 RAP2B TRIM54 PCGF3 ST8SIA1 TMCC2 PKD1 SLC6A15 ADCY5 PFN2 SFT2D3 LRRC4B RAP2C CLNS1A IRGC DEPDC1 EVPL RNFT2 SOCS1 RHOXF1 WDR45 SMG6 PDE6B PRKCZ UAP1L1 MDC1 ANKRD13C PPIC GDF7 SRSF10 SF3A3 WHRN SPATA1 RAB1B ITM2B ZFAND2A NTNG2 PPP2R2C NPM3 C11orf71 SNX11 PHOSPHO1 TFCP2L1 GABRA4 EIF4EBP2 HS3ST4 PIAS4 SPAG6 RNF150 BAIAP2 MAPK11 ZNF324 IER2 ENOX1 ARHGAP39 C3orf38 CLK2 CLDN11 RGS10 GPAT2 NETO1 CLCN6 NBPF3 MGRN1 GALNT9 VWA8 CHRNA4 MTNR1B PSMC5 TRIM72 FTSJ1 SETDB2 LRRTM1 SLC2A6 TAF7 GLUD1 PHF12 IER3 TRIP12 LBX2 PRDX1 TCEA2 ASCC3 NXN CBLN4 OXT COASY ZNF502 TP53INP2 SNX20 C12orf57 PCDHGA1 WNT1 NAA30 RER1 CHID1 WDHD1 POLR3G RASGRF2 MMP17 FNDC1 DNMT1 HDHD5 SPRED2 ADARB1 SELENOH BUD31 PIGZ LHX2 SOCS4 RBMXL3 LATS2 ZNF71 SPRED1 REX1BD CNN2 N4BP2 CILP2 ZNF219 OVOL1 SFR1 MST1 PIP5K1B MKKS FOXJ3 SLCO4A1 ZDHHC9 BCL11A STRN4 ANO5 RNF146 SHTN1 CRTC1 FJX1 CDK5R2 BROX TYW5 MAOB NR2F2 RHOC MMP23B MAGEB1 MON1A FOXC2 TOM1 DDX41 SMOC2 KCNK10 TBX5 ZNF560 KIF26A SNX18 CCNYL1 TSPYL1 CXorf49B ADAMTS2 TGFB1I1 CCDC106 KRABD3 ACADL MYL12B HSPD1 KIDINS220 ALOX15 TIMM17B KCNB1 SYNM SPECC1L CIMAP1B SUPT20H RBBP8NL SET IHO1 TSR1 ARFIP1 STX11 HS3ST6 CHMP1A BANP FOXP4 STK16 IRX2 ISLR2 MBLAC1 INSRR FOXL1 MTNR1A BOLA1 SYCP3 JADE2 COL25A1 TNFRSF12A IPO11 FGD2 CNRIP1 C1QTNF4 RIPK3 MYO15A PTPN13 SUN2 GSE1 POMK NRG1 NPIPA7 PSMB2 GCNA RNF126 TASOR2 ANKRD28 TSPAN15 PCDHA5 ALPG TMEM243 GPANK1 CYP26C1 TIAM1 RUNX1 PCDHB4 RPP25 EIF2B2 NECAB3 ZNF318 HSPA6 PTPRS PRR3 AHRR DMRTC2 LANCL3 DIMT1 GPN2 MAEL AP1S2 ACSS1 TOX BRSK2 HTR1B PTPN21 TRIM47 ATN1 PIGP PCNA UBXN10 TOR4A TSC22D2 HSPA1A LGMN TANGO2 NME6 TIGAR GRIN2D ELAVL1 CSNK2B TPK1 ATOSB IFT20 RGPD8 ESPN ZFAND5 KLHDC9 NYX FZD1 NHEJ1 CKS1B CELSR1 HELZ2 PNLDC1 HOPX DBX1 FOXI2 TDP1 INPP5D GOT2 METTL16 TNK1 POLRMT AFF2 KCNC4 PTGER3 KCNN2 ACTG1 MED23 NTRK1 PPIP5K1 METTL26 SSBP4 UBE4B WDR81 PKP2 APBB1 GEN1 GNB2 VAMP1 KPNA3 BRSK1 NUBP2 RASSF1 FZD9 NUDT11 SACK1H F2RL3 SNX19 SLC5A1 NOTCH4 NFIC ZMYND11 GAS7 JADE3 NRXN1 LMTK3 CCDC22 ARFRP1 COLGALT2 SUPT4H1 SPOCK1 LSM11 TWNK EXTL3 SKOR2 NFATC1 PPAN NOXO1 HSPB6 CCDC92 AUTS2 ADGRL1 PDE8A DRAP1 SLC35A1 GNAT1 RXRB ADAP2 ITGAE NOLC1 SLC15A4 MAP1LC3B NKX2-8 LMNB2 PAX6 HMG20B CRABP2 UVSSA KCTD8 C1orf50 RUNX3 SRSF5 PPP1R12C MIEN1 NOC4L EMD EMSY MECOM HOXD3 EHMT1 ITPKA PITX1 SEPTIN6 TUBA3E SSTR2 KIF1A B3GAT1 ICAM3 HNRNPAB KCNF1 PFDN5 SNX29 DCAF7 ATP5IF1 YWHAZ SRI HPCA FRAT2 DHRS13 EXOC3L4 AGPAT2 CNOT2 TSNARE1 FRAT1 RAI1 DNM3 ASB13 MEX3C COQ8A RAB8B SEC14L2 DAZAP2 HSPA1L PCDHA1 KCNG1 SIRT2 DRGX TACSTD2 ZBTB45 ZNF316 FCRLB CTBP2 PRR12 NR3C1 H2AC1 KLC2 SLC61A1 MORN1 EOMES CYTH1 DIPK1C GATA2 GNL1 ELOVL2 ARPC5L SLC66A1 FLOT2 CSNK1G2 GPRC5C PASK UBE2Q2 ZNF746 RTN1 NALF2 ST3GAL2 DCAF17 TPGS1 SKI RABGEF1 MRPL4 NDUFS7 RBM5 ZNF584 DNM1 SEMA3B IRF4 G0S2 CTPS2 WDR4 PCDHA8 ADARB2 SERBP1 CDX2 LAYN SOX9 PCDHB14 PCDHGA2 CITED4 SNAPC2 GALNS C1QL1 B3GNT6 RPTOR SCUBE2
Column: pgen.1000745.s009.xls-MeDIP-chip-Table_S1_Wilms_tumour_hypermethylated_genes_identified_by_MeDIP-chip
Caption: non-random (P<0.001, chi square test), with many being located together or within gene clusters (**Table S1**)  Wilms' tumour hypermethylated genes identified by MeDIP-chip. Summary table of hypermethylated genes identified by MeDIP-chip in five Wilms' tumours (P<0.05). Ensembl gene ID, gene symbol, and co-ordinates by chromosome and gene start (HG18 genome build) are given. The frequency of hypermethylation is given in the final column. Blanks in the Gene name column represent Refseq unannotated genes.(0.23 MB XLS)  Click here for additional data file

Genes (1713): FLRT1 BEND4 IRGQ KCNS2 KANK3 CBLN2 PCDHB9 VPS33B CHPT1 LBX2 BACE2 CITED4 EMX1 ZBTB21 NETO1 TUBA3E H2AC1 OLIG2 PIK3CD ATXN1 RANBP2 HIC2 CATSPER2 CFAP74 TOM1 IFNAR2 ASB13 HR IRX2 GRID1 EPB41L2 TNK1 KLF2 APBA3 KLHL17 MAOB FUT6 BCL11A PTGER3 CGB7 SOX12 KCNJ12 EPS8L2 SLC18A3 STMN1 EIF3J SF3B5 SLC16A8 UBAP2 RNF126 NT5C3A TMEM44 SERBP1 GAGE4 AGPAT2 RASL10A MLLT1 TPK1 FOXD4L3 KLHL12 DKC1 CREB3 DNAAF10 KCNB1 LTB4R2 SYTL4 ZBED4 PKP4 TMEM147 CTBP2 ARFIP1 ANO8 PRKRIP1 MNX1 MIB2 SRC HAPLN3 METTL8 SULF2 CERCAM CPEB1 TXNRD2 DAB1 PSMC5 CHLSN HNRNPDL KCNJ9 PPP1R12C SLC27A2 PCDHGA6 TIMM29 MIEF2 CA4 HDAC4 HMGN2 ZBTB16 PHF12 PCDHA11 BCORL1 SEC14L4 MAST2 DDX4 FBXW11 PCSK4 KLHL22 LANCL3 MECP2 PCDH19 WHRN PCBD2 ALS2CL CABLES1 MCF2L GLUL FAM110B MCC SOCS4 FBXL19 LRRC75B CCT5 BTG3 CHODL MLLT3 ZFP36 JPH3 PDE6B BOLA1 NKX2-8 SRI SLC26A6 HNRNPUL1 RASA3 PRDM16 MIER1 FZD1 TPGS1 WDR4 CCS SIX4 LAMB1 SLC66A1 SLC12A9 EHMT1 PNPLA6 LDLRAD4 RIPOR1 ZNF282 PTDSS2 NOTCH1 LTB4R MAGEA3 RUVBL1 H2BC26 PXMP2 MAST1 SMAD7 MECOM KCNF1 RRP1B ZNF597 IL6ST FOXL1 CILP2 MED23 PPP2CA KLF4 PCDHGC5 EIF2B2 BMP7 FZD5 TSR1 PPRC1 ELMOD3 HUWE1 RGMA DVL2 ZNF580 MED14 SNAPC2 TCL1A CDKL5 CDC34 NBPF3 OAT PCDHB11 ATF3 DENND2C YIPF1 CRYL1 LIMS2 DNAJC5 GET4 ORAI1 CASKIN2 PCDHA12 GSE1 SLC35A1 NPAS1 INTS5 COQ8A CXCL16 FBLN1 GATA3 PNKP CRIP2 ZMYND11 L3HYPDH MARCKS ZNF33A SOCS1 RSRP1 COL23A1 MKKS DAZAP2 PCDHA3 MTF2 TLE3 GPN2 SLC12A5 AHCYL1 PCDHB12 ITPKA PCBP3 HCK TDP2 CETN1 OPCML PFDN5 FEM1A GPR20 CXCL6 GTF2F1 MAPK11 NID2 NHEJ1 FCRLB FAS MEX3C PKD1 DXO PIK3R3 ATP8A2 SNX11 RASD1 ADARB1 KIF1A CYP26C1 NACC2 DNAJC15 TPTE NGFR KLHDC8B SUPT20H HSPD1 PTGER1 TGFB1I1 WDR81 HAUS1 MAPRE2 CDC42SE2 HERC1 PKP2 GOT2 CHST3 MOV10L1 TLX3 DNAJB9 PTPRN2 TCF12 LRCH2 UBXN10 SAAL1 TXNDC12 OPLAH ADRM1 CDON GPR143 DDX41 C1orf53 SPOCK1 SRRM2 ADGRL1 SFT2D3 STX18 RNF208 PSMA2 UBR5 SCUBE2 OSR1 RERG SLC25A2 PRKN IZUMO4 CALR ACTL10 TSPYL2 RNF150 FRAT2 ZNF768 ZFP69B NUDCD1 H2AC21 NOLC1 SSBP4 CCNYL1 PIP5K1B EDA FBXL3 CCNP DUX1 CSF2RA MLPH TWNK ABTB3 TMEM259 KLC2 INSM1 RXRB SAYSD1 DNMT1 QNG1 SMAD6 INTS15 GNL1 PTGIS PRR3 PRKAA1 ACIN1 CBLN4 CBX4 RPLP1 PHOSPHO1 SNX19 MACROH2A1 STK32C TCHH TRIM47 ING5 MRM3 DTYMK TK1 PHLDA3 PRRC2B JPH4 PEX11B SMYD3 GPRIN1 ARMC8 RHOB AFAP1 FAM184A ZFAND2A NKRF CRMP1 BMAL1 PCDHB6 GCNA MIEN1 SLC32A1 FBXL17 SEMA6B PRKCZ CUL2 TRIM50 MGAT4B TANGO2 PKP1 PUS7 POLDIP2 NDUFAF2 ISLR2 SHOX OXT KCNC1 FADS6 CAV2 PIGP VAMP4 CDCA4 GPC1 HSD11B1L PTPRJ APBB1 HOXC11 ALPG GAGE12E KCNQ2 LHX2 ENOX1 GLI2 PGLYRP1 PCNT PDXDC1 ESYT3 CSE1L SUV39H2 FOXD2 ZNF324B ATG4D NRSN2 PDE8A ZNF132 SRR NUDCD3 MORC1 FOXA1 USP7 CAMTA1 OXSR1 GRIN2A LRRC8A MMACHC SOBP SPAG6 QTGAL KIF26B TP53RK ICAM5 EPHA10 ARMC9 SLC25A30 CCDC127 RHOT2 KDM2B SLCO6A1 C1QTNF9 MTCH1 MATN4 SOWAHA ACTR1A RGPD1 DIAPH1 ZDHHC9 CNRIP1 CCDC92 LMNB2 SLC25A17 FOXC2 VCP TRIM65 KPNA3 MTNR1A GPRC5C RB1CC1 CDC50B ANO9 PABPC4 SEMA5B LINGO1 PPIP5K1 CAMK1 RAX2 QSOX2 IGF2BP3 AGAP2 RUNX3 PRRT3 EMD TNKS HOXB8 ABCB6 NUP62CL SESN3 KCTD8 AURKAIP1 LONP1 MARS2 PLXNB2 IQGAP2 TNFRSF25 MCL1 SLC5A1 PKLR SLC25A32 ARHGAP20 PPP2R5E MAP1LC3B GABRA4 SGTA KCNG2 HPCA SHANK1 CALY LATS2 SLC26A1 BICRA GHSR ITGB5 FEZ1 SLC6A15 PTK6 MAP3K1 BORCS6 NTRK2 RASGRF2 FRAT1 AGAP1 MYT1L AFTPH RAB35 TIGAR SP6 FN1 ZC3H14 SLC45A4 WDHD1 CAPN2 GMPS AGRN WDR45B RUMY1 DND1 SKI TNPO1 NOCT FEM1C FOXI2 DAZAP1 WSB1 RNF115 CTIF MYH9 PEMT ADCK5 BEGAIN PAX3 DCAF7 RER1 SCD5 SAMD8 EHD4 PNPLA2 DSP FNDC1 MAPK8IP1 LYNX1 PCDHA7 HEATR3 IRF7 DMRTC2 NDUFS7 LRRC4B PHOX2A ANKRD36 CRELD1 TOMM20 TDP1 RPS20 ELOVL6 GLB1L CFAP45 NNAT NISCH SLC46A3 GGH ZNF76 FUT5 NTHL1 PMPCA CADM3 CFAP298 EIF4EBP1 HOXD3 PCDHB16 SIM2 STKLD1 ARPC5L PANX2 ZNF511 CCDC15 KPNA6 SLC12A7 ALDH1L1 GAS7 TPD52L2 EVA1B FOXP4 DCAF4L2 CCNJL CPOX KLHDC7B IGSF8 SOX30 COX6B2 TMEM130 NTRK1 DAB2IP SUSD6 CDH2 SAXO5 P4HA1 RGPD8 MYORG LHX1 TCEA2 GAGE8 ZIC4 BBS9 SC5D PSMA4 CD40 F11R BRSK2 VMA12 SDHB MRPS5 TSPAN15 RPL26L1 TTLL4 AKR7A2 CALHM1 CLDN5 SMC6 BCAR1 TMED2 SYCP3 PCDHGA2 KIAA0408 TNFRSF12A SF3A2 LY75 PCDHB8 TP53INP2 SLC9A3 RBM5 MID1IP1 ASCC3 ROR2 FADS2 SNRNP200 ZNF746 FAM53A SPRED1 MEST SOCS2 SLITRK4 HNRNPK CYTH1 PRRX1 CDR2 RABIF TSNARE1 PSKH2 NFIX PAX5 UIMC1 UBE2T STK16 TRAF7 ZBTB37 DMRTA2 FAM216A IDUA TSSK6 ST8SIA1 IFT20 C1QTNF4 FLI1 TPSD1 ELOA2 GRPEL1 CACNA1B MAGIX NTPCR PFN2 DACT3 PCDHB4 DNAJB2 ZNF502 ZBTB49 RAI1 CLNS1A TTC3 RNF146 RASL11B CIAO2B KCNC4 BLCAP RNFT2 AUTS2 MISO1 RASL10B PCDHB14 SP4 PPAN-P2RY11 CLK2 SHTN1 ARL9 GOLGA3 CPSF1 ARHGEF10 HTR1A HSPB6 NRP1 PTGDR SIDT1 EOMES ZNF503 KLHDC2 STK11 ZNF319 CLDN6 PFKP TRIM72 DCAF13 HCN2 PDCD6 PTPRS TSPYL1 RHOXF1 IPO11 MDFI NKD2 SLIT3 HIP1R RETREG2 ATOSB HK2 RAMP1 DGKZ MYO1D SEMA6A DIS3L ZNF213 EIF4EBP2 ZNF318 LHCGR H2AZ1 MMP23B NDUFS3 NXNL2 DALRD3 C1orf50 UBE2A SPHK2 ABHD16B ST3GAL2 FAM78B DMRT1 ARTN NIN MOB4 SMPD1 DIO3 DPEP3 RBBP8NL SNX7 AKAP12 ZNF467 HYAL2 UNC45A POLR2A ZNF341 DCAF17 SLC25A19 TOR4A PAX6 H3-3B NTN1 ATRX NUCKS1 GDF6 LMF1 HOXA10 RTN1 CPT1A ZBTB46 ZC3H12A LCLAT1 FIBP ADCY8 APH1B PCDHA4 PIEZO1 SHROOM3 ANKRD34A TMEM158 PLVAP PPP1R16B RASGEF1C RHOC ADAMTS1 STX11 ZNF672 PCYT1A ACSL3 FNBP4 CCDC144A SLC16A12 PLEC RMI1 SLC39A6 UAP1L1 ETV5 COBLL1 CAPZA2 FAM20C KCNK10 PTCH1 BICD1 SPATA1 ZC3H8 RB1 PCDHGA3 ZBTB20 RBMXL3 DOK5 PTGR1 PCDHA9 SEC23IP CRABP2 ZNF787 PDIA4 AP4S1 B3GAT1 AFG2B BAHD1 ZNF628 MYLIP ZNF75D PASK SORCS2 HAGH ZBTB3 GAGE2A CCND1 PCDHB2 CLCN6 H2AC25 RREB1 PCDHAC2 DUSP15 TOX SRSF5 CHD6 E2F6 SFXN1 DLK2 ZBED5 SPTBN4 DCTN4 KCNG1 CDK5R2 RIPK1 GRSF1 TRIM73 KCNV2 BET1 POLR2I SUN1 IGSF11 COL4A4 ZFP41 NECAB3 TSPAN2 ALOX5 C11orf71 TUBA4A MTHFR KIF26A NRG1 TMEM243 PIMREG PRDX4 TRIM36 DRGX SMG6 ZNF648 KRABD3 WNT1 TUBB6 KATNAL2 CASZ1 JADE2 TBX5 METTL25 BCL11B ARL8B PTPN13 HSPA2 SACK1C CTNNA1 AP3S1 PCDHGB7 ST6GALNAC2 COL18A1 F8 RNF212 EVPL BAIAP2 ODAD4 CCDC22 MEGF10 NRXN1 RPL28 PMP22 DSCAM MYH10 LRRTM1 ANAPC2 CDC14A KCNMA1 TMEM200A CELSR1 RGS20 GAK MYO15A PAX2 BAALC CPNE7 GSC2 FAM174C SLC37A4 EHBP1L1 FNDC3B PSMG2 TACC2 VGLL4 NME6 DEPDC1 KPNA4 CIDEB STT3A HS6ST2 SMARCA5 FGFR1 RXFP3 TENT5B NKX2-1 TSC22D2 CAPN8 COASY MED16 PRKAR1B KCNN2 REEP6 FADS3 NOTCH4 DUSP3 ZDHHC2 MDGA1 FBN1 KLHL2 NFATC1 USP29 LIG1 KCTD7 DIP2C HMG20B DLGAP2 EVI5 NCSTN PPP2R2C ELAVL1 CNN2 INSRR JMJD1C TBC1D9 LPCAT4 ADAP1 CRTC1 CEP76 NR3C1 TRAPPC2L RGPD4 PCDHA8 FAIM2 S100PBP SERTAD3 DIMT1 DGKE ZFAND5 TMCC2 MACROD1 EGR4 SSR4 MDM4 LAYN JAKMIP1 DNMT3B CTNNA2 GATA2 KCNK4 HS3ST6 ADSS2 RTL8C DUX4 TMEM151B CNST TMEM132E NFIC ERCC8 FBXW2 AFF2 TBX2 WHR1 POLD4 MMP11 PDE4C B3GNT6 REX1BD ATP9B CTDP1 KCNQ1 SLC35E2B LPCAT1 RABEP1 NXN ASPSCR1 PITX3 TSPAN3 FAM114A2 FBXO32 ALKBH4 TAFA5 ICAM3 ANKRD28 NIBAN3 SF3A3 BANP RGS19 DNAJB12 TXLNG PPIC MDC1 NFE2L2 PARVB VSIG8 INKA2 TAFA4 ARHGEF17 CHRNA10 TOLLIP ZNF461 ANXA5 JADE3 SBNO2 GAPDHS MFAP3L GDF7 TTC32 PTPN14 ATG12 MYO9B RGL2 SUPT4H1 PIK3R4 TIMM17B POLR3G TIMM44 DNM3 CHRNB2 ADCY5 CCDC18 TIAM1 ITFG1 MPC1 GP5 FOXJ3 PLEKHA7 INTS6L ABCC8 ST3GAL6 TMEM255B ARRDC3 EIF4E2 LMTK3 CBY2 CARS2 SPIN2A KCTD15 ACTG1 CEP104 SKOR1 CR2 NUBP2 BOLL FNIP1 PRDX1 PPIA MAPT KCNK17 SEMA3B IRX1 FUZ CCDC87 ATM ZNF219 RNPEP HEATR4 CLDN11 FOXF2 CD8A KLB KLF15 CDAN1 SNX8 CCDC138 DCLRE1C C3orf38 BROX GAGE12H ZNF710 POLE CENPM LMX1A FBXW5 IRGC KAZALD1 TIGD7 GEMIN4 ISL2 ZNF536 APC2 PLCD1 TMEM9 CARD19 GNG5 PDE4A PTPN20 UQCRC1 PCNA FAM163A COXFA4L2 ZGPAT KDR AFAP1L1 NKPD1 POMZP3 SIN3A PLCB3 CREG1 TMEM141 SYNM PPP2R3B MNT SLC19A1 RGS10 ATAD3A SLC22A1 ANKLE2 ARHGEF1 SMARCA4 ID4 IRF2BP1 EPB41L3 CNOT2 PCDH17 LANCL2 RTN4R AGTR1 CKS1B ZNF2 GPANK1 RASD2 BRSK1 NKX2-3 POMC SOX11 CCN1 INPP5A BBS7 PHKB H3-4 HDHD5 DLGAP1 RAP2C PRR12 UNG CAMK4 CHMP1A SYCP2 MORN1 ITGAE INO80C GALNT18 SNX18 NASP EFNA4 ARHGEF7 MFHAS1 RNF123 LGMN WT1 FAM43B RETSAT RARA C1QTNF8 MEX3B COLGALT2 METTL26 CHGA FLOT2 SYTL1 SDC1 HEATR5B HECTD3 VAMP1 F2RL3 MTNR1B FOXO4 HSD11B2 RAB8B SCAF11 TAF7 PIAS4 SSTR5 CHST12 FZD9 CPT1B BCL2L11 LSR LENG9 PPARA GNB2 PLEKHF1 SRSF10 WDR62 HSPA6 PCGF3 COX7A1 MLKL MEN1 PDK3 CSNK1G2 UBE2G2 CCDC57 DERL2 MIGA2 SLC43A1 GPR68 CMTM1 PTGIR ARL17B CASKIN1 BIRC2 FOXK1 CSNK1D CHRNA4 RUNX1 MXD3 CTBP1 GNA14 SFRP4 TKTL1 SLC61A1 HSD17B12 SLC2A6 MAGEF1 G6PC3 ANO5 REEP3 FBP1 PCDHGA1 UBE4B TTC9 RTKN PPDPF ADORA2A MXRA8 EML5 SNAPC3 PSMB2 QTRT1 SHANK2 RIPK3 AKIRIN1 ADARB2 CCND3 KIAA2013 PXDN ZNF629 DNAAF5 SLX9 DNM1 GPER1 ELFN2 SET COPA SCAF4 ZMYND10 CYP1B1 MAEL NYX INSL6 TMEM184B RNPS1 NOP56 PFKL PACC1 ANLN PLA2R1 MMP17 BTRC AP1S2 EMSY SPRING1 EXTL3 MRPL53 RPL8 WDR45 SSTR2 ATP6V1F ZNF324 EXOC3L1 IRF2BP2 LY6H ADRA2C PCDHGA8 TERT TNFRSF13C FLYWCH2 SYT12 ZBTB45 PLEK2 FBXW8 CLIC6 TAF5L COL6A1 SURF4 LPAR5 C12orf57 PTPN21 NHERF1 RFX1 ZCCHC3 CNNM4 ZNF415 XRCC6 RNASET2 HIC1 C4orf36 RAP2B ERCC6L TGIF1 MAPKBP1 SCT RASIP1 TRIP12 POU3F1 H4C15 ITM2B PCDHA1 PIAS3 C1QL1 ELOVL2 OSR2 CRYBA2 NAA30 IHO1 MAPKAP1 ALOX15 LASP1 IGSF9B NPR3 OGT PCDHGA11 CLPP CWC25 LIMCH1 BNC1 HES4 GRIN2D EBP RUSC1 GIN1 PLXND1 ATP8A1 ZC3H10 UHRF1 CLDN23 CADM1 DIDO1 KANK1 ATN1 MALT1 SLC2A5 IRF4 MFAP3 NOXO1 GAD1 DPP10 MAGEB1 ABR PRPSAP1 RSF1 ANKLE1 RRM2 EIF4E3 ADGRL2 NDUFAF3 STK32B BIN1 MYF6 NELL1 PTBP1 USP32 SCAMP4 SDK1 PCDHA2 ADAP2 FGFRL1 PIGZ TACSTD2 APEX2 EIF5AL1 IGFALS EPC1 ASCL2 GLOD4 EPM2A NDRG2 PDZRN3 CTNNAL1 AACS POLRMT TYW5 KRT19 SLC16A3 OSBPL11 SLC26A5 SLC35E3 RPRM FAM120B SIX6 SCML2 TLN1 ZNF689 SLC15A4 CHAT NUDT3 EFHD1 CHRNE SCARF2 STRN4 VAV2 HAND2 FKRP NTNG2 YWHAZ SUN2 ICAM1 SIPA1L3 RASSF1 G0S2 CHST13 MAGI1 NCOR2 PRICKLE1 WFIKKN1 TNFRSF10A F7 GNAS ZNF71 HSPA1L ANKRD18A DRAP1 FKBP4 SACK1H ANTKMT TNFRSF21 ZNF575 YY2 CNPY2 ATP6V0C DIPK1C SFRP2 ZNF579 RPH3AL CHKB HASPIN SS18L1 NFAT5 ZNF615 ACADL TAF6L KLHDC9 BUD31 MRPL4 PRELID3B BEX3 RET ZBTB14 ZDHHC4 TMED5 CDK8 COL25A1 TBC1D7 NME2 KCNIP3 ZNF526 MDN1 TNK2 GPR37 COA1 IL17D GMPPB CCDC183 DNAJB5 SLC6A19 KCNH6 ZBTB11 DBX1 SPRTN ZNF560 KCNQ4 BRMS1L OCLN KIF23 CAVIN1 EXOC2 NEK9 PRKG1 CBX3 ZNF688 RND3 ZNHIT3 FGFR3 PTPRK MAN2B2 GGTLC1 CARD8 CELF6 AMIGO3 GABRB3 ATP13A1 ENSA LY6G5B DHRS13 SEC14L2 SRXN1 RPP25 ATP5IF1 CACNB2 GFOD1 LARP1 NUDC ACSS1 RPL18A HNRNPA1 COMP GGT1 ST14 TFCP2L1 TMEM59L PNLDC1 COL16A1 H2AB1 CTXN1 UGGT2 NALF2 POU3F2 NPM3 ADGRA1 IER2 MNMIP1 GLDC PITX1 RBM24 LRATD1 MAGI2 PCDHB13 GRK4 HNRNPAB STMN3 PCDHB7 NAA38 HTR1B CAPN7 MTMR2 HS3ST4 ZNF532 NTN3 GFI1 HAND1 CHCHD3 ANKRD11 LRRC27 RPA2 ADAMTS2 NAGS SIPA1 PNCK GAGE12G SHC2 PIM1 OSBPL3 CLPB CHST11 PTPRU FAM120C COL13A1 ZNF786 MTA1 FKBP3 TASOR2 DLX4 CACNG3 SELENOH FTSJ1 PCID2 GALNS SYN1 MBTPS2 WDSUB1 TPPP SMARCD2 METTL16 HIF1A SACK1D CHID1 HDLBP PCDHB3 ZNF655 PCDHA6 TRIM54 LSM11 ACOT1 ST8SIA2 LIG4 XKR8 S1PR4 RPS6KA4 CCDC106 PCDHB15 ULK1 PCDHB5 NOC4L SLC4A3 SIRT2 EYA4 DCAF12L1 EXOC3L4 KDM4B GDNF OVOL1 RSBN1 TULP3 C1orf122 GALNT9 PKMYT1 SLCO4A1 FGD2 GYG2 PNPLA4 CDX2 DHCR24 PCDHA5 PIP4K2C TMEM132D NIFK SMOC2 LRR1 NR2F2 ABCA2 ARFRP1 FOXE1 ANKS1A C1orf159 NUDT11 DCHS1 ZNF569 SLC11A2 SND1 REXO1 SAMM50 MST1 MTCL3 SH3PXD2B MGRN1 MYO10 THAP5 DRD5 SPRED2 OGA HNRNPA2B1 INSR RBMXL2 DVL3 OAZ1 MON1A BAHCC1 ERICH1 ENTREP3 UBE2Q2 ANKRD13C KCNA1 FBXO33 RGPD3 ITGB4 DAZL SOX17 CTPS2 RHBDF2 KLHDC3 DYNLT3 SOX9 LRFN1 PJA2 AKAP1 ESPN ARID4B APBA1 MAMLD1 GNAT1 SPECC1L SETDB2 KLHL34 ZBTB7A CACTIN THYN1 SFR1 IRS2
Column: pgen.1000745.s009.xls-MeDIP-chip-Unnamed_1

Paper: PMC2776977
